Paper: PMC6980695
Source: Rummagene, which extracts columns of genes from supplementary tables. Genes are given as human symbols even where the study used another organism, and not in the table's order.

Column: pbio.3000591.s014.xlsx-S3A-Fig_S3A_data_Log10_normalized_RNA-Seq_counts_1_of_T_cell_activation_related_genes_in_WT_versus_Yap-cKO_CD8_TILs
Caption: Original data for the graphs in S3 Fig.Each tab includes data for the noted panels in S3 Fig.(XLSX)  Click here for additional data file
Genes (14): CARD11 CD226 CD274 CD28 CD40LG CD86 CTLA4 EOMES ICOS IL2RG IL7R MALT1 NFATC1 VAV3
